Source: Rummagene, which extracts columns of genes from supplementary tables. Genes are given as human symbols even where the study used another organism, and not in the table's order.

Genes (8): SDC1, CD200, CD81, CD19, CD38, NCAM1, CD27, PTPRC
Column: 1349-7235-58-3461.nxml--Antigen
Caption: amounts of neoplastic plasma cells, which are characteristic of POEMS syndrome. As shown in **Table 3**  Surface Antigen Profiles of Plasma Cell NeoplasmsCD138CD38CD56CD19CD45CD200CD81CD27

Paper: PMC6928515
